Paper: PMC4207465
Gene lists read by software from the paper's tables and supplementary files (Rummagene). Names were converted to human gene symbols, whatever the organism studied; row order is not kept.

Column: pgen.1004592.s009.xlsx-SORL1_exon_17-ENCODE_TF-ChIP_seq_peaks
Caption: liver-associated TFBS, we observed a striking overlap between predicted liver-associated TFBS and these clusters (**Table S5**)  Summary of all SNVs mutated and analyzed through MPRA.(XLSX)  Click here for additional data file
Genes (5): EP300, FOSL2, HNF4A, JUN, TCF4
